Paper: PMC11197534
Gene lists read by software from the paper's tables and supplementary files (Rummagene). Names were converted to human gene symbols, whatever the organism studied; row order is not kept.

Column: mmc6.xlsx-Sheet1-Unnamed_5
Genes (1051): AATF, ABCA7, ABCB7, ABCD1, ABCF1, ACACA, ACE2, ACOT9, ACSL4, ADAMTSL2, ADAP1, ADGRG2, ADGRG4, ADGRL2, AFF2, AGER, AGPAT1, AIFM1, AKAP14, AKAP4, ALAS2, ALG13, ALG1L2, AMELX, AMER1, AMMECR1, AMOT, ANKRD20A1, ANKRD30A, ANOS1, AP1S2, AP3B1, APEX2, APLF, APLN, APOBR, APOO, APOOL, AR, ARAF, ARHGAP19, ARHGAP36, ARHGAP4, ARHGAP6, ARHGEF6, ARHGEF9, ARL13A, ARL17B, ARMCX1, ARMCX2, ARMCX3, ARMCX4, ARMCX5-GPRASP2, ARMCX6, ARR3, ARSD, ARSF, ARSH, ARSL, ARX, ASB11, ASB12, ASB9, ATAT1, ATF6B, ATG4A, ATP11C, ATP1B4, ATP2B3, ATP6AP1, ATP6AP2, ATP7A, ATRX, ATXN3L, AVPR2, AWAT1, AWAT2, BACH1, BAIAP2L2, BCAP31, BCLAF3, BCOR, BCORL1, BEND2, BEX1, BEX3, BEX4, BEX5, BGN, BMP15, BMX, BPY2, BRCC3, BRS3, BRWD3, BTK, BTNL2, C17orf78, C1GALT1C1, C4B, C6orf136, CA5B, CACNA1B, CACNA1F, CAPN6, CAPN8, CASK, CCDC120, CCDC160, CCDC200, CCDC22, CCHCR1, CCL3L1, CCL4L2, CCNB3, CCNQ, CD28, CD40LG, CD99, CD99L2, CDC42EP5, CDH8, CDK16, CDKL5, CDSN, CDX4, CELF3, CELSR1, CENPI, CENPVL3, CES1, CES5A, CETN2, CFAP47, CFC1, CFP, CHIC1, CHM, CHRDL1, CHST7, CITED1, CLCN4, CLCN5, CLDN2, CLIC2, CLN3, CLTRN, CMC4, CNGA2, CNKSR2, CNOT6L, CNRIP1, CNST, CNTNAP3C, COL4A5, COL4A6, COX19, COX7B, CPNE4, CPXCR1, CR1, CRACD, CRIPTO3, CROCC, CSAG1, CSAG2, CSAG3, CSTF2, CT45A1, CT45A10, CT45A2, CT45A3, CT45A6, CT45A7, CT45A8, CT45A9, CT47A1, CT47A10, CT47A11, CT47A12, CT47A2, CT47A3, CT47A4, CT47A5, CT47A6, CT47A7, CT47A8, CT47A9, CT47B1, CT55, CTAG1A, CTAG1B, CTAG2, CTPS2, CTRB1, CTRB2, CUL4B, CXCR3, CXorf38, CXorf49B, CXorf58, CXorf65, CXorf66, CYBB, CYLC1, CYP21A2, CYSLTR1, DACH2, DAZ1, DAZ2, DCAF12L1, DCAF12L2, DCAF8L1, DCAF8L2, DCX, DDR1, DDTL, DDX3X, DDX52, DDX53, DEFB103B, DEFB104B, DEFB105B, DEFB106B, DEFB107B, DEFB109B, DEFB130B, DEFB4B, DGAT2L6, DGKB, DGKK, DHRS11, DHRS4L2, DHRSX, DHX16, DIAPH2, DIPK2B, DKC1, DLEC1, DLG3, DLGAP1, DMD, DMGDH, DMRTC1, DMRTC1B, DNAAF6, DNASE1L1, DOCK11, DRP2, DSCAM, DUSP14, DUSP9, DUX4, DYNLT3, EBP, EDA, EDA2R, EFHC2, EFNB1, EGFL6, EGFL8, EIF1AX, EIF2S3, ELF4, ELK1, EMD, ENOX2, EOLA1, EOLA2, EPS15, ERAS, ERCC6L, ESX1, ETDA, ETDB, EXD3, EXOC2, EZHIP, F8, F8A1, F8A2, F8A3, F9, FAAH2, FAHD2A, FAM120C, FAM133A, FAM156A, FAM156B, FAM199X, FAM228B, FAM236A, FAM236B, FAM236C, FAM246B, FAM3A, FAM50A, FAM86B1, FAM90A20, FAM90A23, FAM90A26, FAM9A, FAM9B, FAM9C, FANCB, FATE1, FBXO48, FGD1, FGF13, FGF16, FHL1, FKBPL, FLNA, FLOT1, FMR1, FMR1NB, FOXD4L5, FOXO4, FOXP3, FOXR2, FRMD7, FRMPD3, FRMPD4, FTSJ1, FUNDC1, FUNDC2, G6PD, GAB3, GABRA3, GABRE, GABRQ, GAGE1, GAGE10, GAGE12B, GAGE12C, GAGE12D, GAGE12E, GAGE12F, GAGE12G, GAGE12H, GAGE12J, GAGE13, GAGE2A, GAGE2E, GATA1, GCNA, GDI1, GDPD2, GEMIN8, GGNBP2, GGTLC3, GJB1, GK, GLA, GLOD5, GLRA2, GLT8D2, GNG5B, GNL1, GNL3L, GOLGA6L22, GOLGA6L9, GPC3, GPC4, GPC5, GPKOW, GPM6B, GPR101, GPR119, GPR143, GPR173, GPR174, GPR34, GPR50, GPR82, GPRASP1, GPRASP2, GPRASP3, GPSM3, GRAPL, GREM2, GRIA3, GRID2, GRIPAP1, GRK1, GRPR, GSPT2, GSTM1, GSTM2, GSTT2B, GTF2H2, GTF2H4, GUCY2F, GYG2, H2AL3, H2BW1, H2BW2, HAUS7, HCCS, HCFC1, HDAC6, HDAC8, HDX, HEATR4, HEPH, HFE, HLA-A, HLA-B, HLA-C, HLA-DQA1, HLA-DQB1, HLA-DRA, HLA-DRB1, HLA-DRB5, HLA-E, HMGB3, HMGN5, HNF1B, HNRNPH2, HPRT1, HS6ST2, HSD17B10, HSFY1, HTATSF1, HTR2C, HUWE1, IDH3G, IDS, IGBP1, IGSF1, IKBKG, IL13RA1, IL13RA2, IL15, IL1RAPL1, IL1RAPL2, IL27, IL2RG, INTS6L, IQSEC2, IRAK1, IRS4, ITGB1BP2, ITIH1, ITIH6, ITM2A, JADE3, JAKMIP3, KANTR, KATNAL2, KCND1, KCNE5, KCNN2, KDM5C, KDM6A, KIAA1210, KIF4A, KIR2DL1, KIR2DL3, KIR2DL4, KIR3DL3, KLF8, KLHL13, KLHL15, KLHL34, KLHL4, KRABD4, L1CAM, LAGE3, LAIR1, LAIR2, LAMP2, LANCL3, LAS1L, LDOC1, LENG8, LENG9, LHFPL1, LHX1, LILRA1, LILRA2, LILRA4, LILRA5, LILRB1, LILRB4, LOC102723451, LOC102723475, LOC102724023, LOC102724594, LOC102724652, LOC107983987, LONRF3, LPA, LPAR4, LRCH2, LRIT3, LRRC37A, LUZP2, LUZP4, MAGEA1, MAGEA10, MAGEA11, MAGEA12, MAGEA2, MAGEA2B, MAGEA3, MAGEA4, MAGEA6, MAGEA9, MAGEA9B, MAGEB1, MAGEB10, MAGEB16, MAGEB17, MAGEB2, MAGEB3, MAGEB6, MAGEC1, MAGEC3, MAGED1, MAGED2, MAGED4, MAGED4B, MAGEE1, MAGEE2, MAGIX, MAGT1, MALL, MAMLD1, MAOA, MAOB, MAP3K15, MAP7D2, MAP7D3, MBNL3, MBTPS2, MCF2, MCTP1, MCTS1, MDC1, MECP2, MED12, MED14, MICA, MID1, MID1IP1, MID2, MMGT1, MORC4, MORF4L2, MORN1, MOSPD1, MOSPD2, MPP1, MRM1, MRPL9, MRPS18B, MSL3, MSN, MTCP1, MTLN, MTM1, MTMR1, MTMR8, MUC21, MUC22, MUCL3, MXRA5, MYO18B, MYO19, NAA10, NAIP, NALF2, NAP1L2, NAP1L3, NBDY, NBPF10, NBPF20, NCAPH, NCBP2L, NDP, NDUFA1, NDUFB11, NEXMIF, NHS, NHSL2, NKAP, NKRF, NLGN3, NLGN4X, NLRP2B, NLRP9, NOMO2, NONO, NOTCH2NLA, NOTCH4, NOX1, NPHP1, NPHP4, NPIPB8, NR0B1, NRK, NRM, NSDHL, NTAN1, NUDT10, NUDT11, NUP62CL, NUPR1, NUTM2B, NXF2, NXF2B, NXF3, NXT2, NYX, OAZ3, OCRL, OFD1, OGT, OPHN1, OPN1LW, OPN1MW, OPN1MW2, OPN1MW3, OR2G6, OR4F5, OTC, OTUD5, OTUD6A, P2RY10, P4HA1, PABIR2, PABIR3, PABPC1L2A, PABPC1L2B, PABPC5, PAGE1, PAGE2, PAGE2B, PAGE3, PAGE4, PAGE5, PAK2, PAK3, PASD1, PBDC1, PBX2, PCDH11X, PCDH19, PCSK1N, PCYT1B, PDHA1, PDK3, PDXDC1, PDZD11, PDZD4, PFKFB1, PFN4, PGK1, PGRMC1, PHEX, PHF6, PHF8, PHKA1, PHKA2, PIGA, PIGW, PIKFYVE, PIM2, PIN4, PIR, PJA1, PKHD1L1, PLA2G6, PLAC1, PLP1, PLP2, PLS3, PLXNA3, PLXNB3, PNCK, PNMA3, PNMA5, PNMA6A, PNMA6E, PNMA6F, PNPLA4, POF1B, POLA1, POLR1H, PORCN, POU3F4, POU5F1, PPEF1, PPP1R10, PPP1R18, PPP1R3F, PPP4R3C, PPT2, PQBP1, PRAMEF25, PRAMEF27, PRDX4, PRH1, PRICKLE3, PRKX, PRPS1, PRPS2, PRR23D1, PRR3, PRRG1, PRRG3, PRRT1, PRY, PSMD10, PSORS1C1, PTCHD1, PTPN9, PUDP, PWWP3B, RAB33A, RAB39B, RAB40A, RAB41, RAB9A, RAB9B, RADX, RAI2, RAP2C, RASA4, RBBP7, RBM10, RBM3, RBM41, RBMX, RBMX2, RENBP, REPS2, RFTN2, RGN, RGS21, RGS7, RHOXF1, RHOXF2, RHOXF2B, RIBC1, RIIAD1, RIMBP3, RIPPLY1, RLIM, RNF128, RNF39, RNF5, RP2, RPA4, RPGR, RPL10, RPL36A, RPL36A-HNRNPH2, RPL39, RPP21, RPS4X, RPS6KA3, RPS6KA6, RRAGB, RRN3, RS1, RSPO4, RTL3, RTL5, RTL8B, RTL9, S100G, SAGE1, SASH3, SAT1, SATL1, SCML1, SCML2, SCOC, SEMA3E, SEPTIN6, SERF1A, SERF1B, SERPINA7, SERTM2, SF3B6, SFTA2, SGF29, SH2D1A, SH3BGRL, SH3KBP1, SHANK2, SHROOM2, SHROOM4, SIGLEC14, SIGLEC5, SIRPB1, SLC10A3, SLC16A2, SLC25A14, SLC25A43, SLC25A53, SLC35A2, SLC38A5, SLC39A11, SLC44A5, SLC6A14, SLC6A8, SLC7A3, SLC9A6, SLC9A7, SLC9C1, SLITRK2, SLITRK4, SMARCA1, SMC1A, SMG1, SMIM10, SMIM10L2A, SMIM10L2B, SMIM9, SMN1, SMPX, SMS, SNX12, SNX27, SOX3, SPACA5, SPACA5B, SPAG11B, SPANXA1, SPANXA2, SPANXB1, SPANXC, SPANXD, SPANXN1, SPANXN2, SPANXN3, SPANXN4, SPANXN5, SPATA31A5, SPC25, SPIN3, SPIN4, SPRY3, SRPK3, SRPX, SRPX2, SSR4, SSX1, SSX2, SSX2B, SSX3, SSX4, SSX4B, SSX5, SSX7, ST8SIA1, STAG2, STARD8, STEEP1, STK26, STK4, STS, SULT1A1, SULT1A2, SUPT20HL1, SUPT20HL2, SUV39H1, SYAP1, SYN1, SYNRG, SYP, SYTL4, SYTL5, TAB3, TADA2A, TAF1, TAF7L, TAF9B, TANC1, TAS2R14, TASL, TBC1D25, TBC1D3C, TBC1D3I, TBC1D3K, TBC1D8B, TBL1X, TBX22, TCAF2, TCEAL1, TCEAL2, TCEAL3, TCEAL4, TCEAL5, TCEAL6, TCEAL7, TCEAL8, TCEAL9, TCEANC, TCF19, TCP11X1, TCP11X2, TENM1, TENT5D, TEX11, TEX13A, TEX13B, TEX13C, TEX13D, TEX28, TFB2M, TFDP3, TFE3, THNSL2, THOC2, TIMM17B, TIMM8A, TIMP1, TKTL1, TLR7, TLR8, TMEM132D, TMEM164, TMEM185A, TMEM187, TMEM191B, TMEM255A, TMEM278, TMEM31, TMEM35A, TMEM47, TMLHE, TMSB15A, TMSB15B, TMSB4X, TNMD, TNXB, TP53I3, TP53TG3E, TRAPPC2, TREM2, TREX2, TRIM10, TRIM15, TRIM26, TRIM31, TRIM39, TRIM39-RPP21, TRIM40, TRIM49D1, TRIM64B, TRMT2B, TRO, TRPC5, TRPC5OS, TRPC6, TRPM2, TRPM3, TSBP1, TSC22D3, TSPAN6, TSPAN7, TSPYL2, TSR2, TTC34, TTYH1, TUBB, TXLNG, UBA1, UBE2A, UBE2V1P16, UBE3D, UBL4A, UBQLN2, UPF3B, UPRT, USO1, USP11, USP17L2, USP26, USP27X, USP51, USP9X, UTP14A, UXT, VARS2, VBP1, VCF2, VCX, VEGFD, VGLL1, VMA21, VSIG1, VSIG4, WAS, WDR13, WDR44, WDR45, WNK3, WNT16, WWC3, XAGE1A, XAGE1B, XAGE2, XAGE3, XAGE5, XG, XIAP, XK, XKRX, XPNPEP2, YIPF6, YY2, ZBED1, ZBTB33, ZC3H12B, ZC4H2, ZCCHC12, ZCCHC18, ZDHHC11B, ZDHHC13, ZDHHC15, ZDHHC9, ZFP92, ZFX, ZIC3, ZMAT1, ZMYM3, ZNF157, ZNF182, ZNF185, ZNF275, ZNF280C, ZNF41, ZNF449, ZNF479, ZNF630, ZNF674, ZNF705D, ZNF705G, ZNF711, ZNF75D, ZNF81, ZNHIT3, ZPLD1, ZRSR2, ZXDA, ZXDB
